Source: Rummagene, which extracts columns of genes from supplementary tables. Genes are given as human symbols even where the study used another organism, and not in the table's order.

Genes (55): RAB27A JUNB INSYN1 SLCO4A1 ATF3 NR4A2 GNB5 MCL1 SLC2A3 CXCL8 FOS GOLGA6B RPL14 BTG2 GATAD2B VNN2 ALDH4A1 ERAP2 CLC POSTN DDX17 TIPE1 EGFLAM BRSK1 IER3 DMTN LEPR ZNF565 SUCNR1 CLOCK KCNIP2 LAT2 TBC1D24 JUN BRWD1 NFIL3 GSTM5 CES2 MCOLN3 NAMPT PTGS2 TSC22D3 ZFP36 CCL3L3 SAT1 ADCY1 EGR1 ATXN2L EGR2 ZNF385A NFKBIZ SAA1 C6 CCN1 FOSB
Column: KADI_A_2442419_SM4184.xlsx-shared-DEGs-Unnamed_0

Genes (54): NR4A2 CLOCK CCL3L3 NFIL3 BTG2 FOSB RPL14 ZFP36 SUCNR1 EGR1 TSC22D3 NAMPT GOLGA6B CLC KCNIP2 LEPR ZNF385A IER3 CCN1 GATAD2B SLCO4A1 ATF3 GSTM5 BRWD1 NFKBIZ RAB27A PTGS2 EGR2 DDX17 ZNF565 C6 FOS CES2 EGFLAM JUN ATXN2L BRSK1 DMTN POSTN ERAP2 CXCL8 MCL1 TIPE1 SAA1 JUNB ADCY1 TBC1D24 GNB5 INSYN1 LAT2 SLC2A3 ALDH4A1 MCOLN3 VNN2
Column: KADI_A_2442419_SM4184.xlsx-shared-DEGs-Unnamed_3

Genes (262): WDR73 HERC6 IQCN RBM43 ATP6V1B1 P2RY1 C19orf12 MBTD1 INPP5B USP14 EMX2 PPM1H IFI44L CXCL2 ZNF654 CSF3R TPPP3 LIMS1 CDK1 ANKDD1A VLDLR IQSEC2 ARID5A SLC7A5 GOLGA8A RGS5 CDKN2B MAP3K8 INHBB KCNB1 ZNF91 RRAGD FBP1 CSF2RA TPGS2 TERF1 KLHDC10 CPXM1 USF1 FOXD4 COCH OMD TUBB3 SOCS3 PLAC9 HTRA3 GHRL NFAT5 PLEKHB2 ACTG2 UBN2 KIAA0040 HSPB7 SQLE FOXD4L1 TFG ANKRD20A1 FBXO27 ZGPAT MOGAT1 SERPINA1 TRARG1 ALCAM LBP NEK3 RSU1 PPFIBP1 MYOC ISM1 SPRY4 RBM20 SPDYE8 PNPT1 CORO2B BCR ROCK1 ERP44 TRIM6 GPATCH4 LYRM9 PSTK NTRK2 RCAN1 CCDC3 CCL4L1 INPP4B ALPL CTF1 PTGFR FGFBP2 SCIN SFRP2 SCUBE2 SNAPIN ZNF641 ALKBH8 YEATS4 AKAP12 LST1 SS18 IGFBP6 LRRN2 LRRCC1 NBPF9 CDS1 LRP1B HLA-C INKA2 RAPGEF4 NFIC CD34 TFRC PCYOX1 SIGLEC10 SELE AFF3 GSDMA COPG2 CXCL10 DDR2 ZNF264 GLUL SRGN GNB4 LRRN3 DTX1 IER2 NBPF10 MYZAP CHI3L2 CES1 PTPRD PDE4DIP ARHGAP20 CCL3L1 CERS4 GALNT15 DHDDS RAD51AP1 LIMCH1 SOX15 NPR3 CCNL1 RFLNB STS GDPD5 KIF17 BAX APOB TMEM64 EHHADH MPL ARK2C MN1 FCGR2A SPIN1 MYH11 TPP2 BHMT2 PAMR1 KCNA5 MAMDC2 PDZD2 DPH5 NTM ZFP91 SPTBN1 SFRP4 ZNF234 PGA3 OAS1 PLXDC2 HSPA12A CILP DDO PLCD3 CLMP MAPT TNPO1 KLHDC9 SERPINE2 COL1A1 C1orf198 HTR2B RUBCNL MB21D2 MEF2C CPEB4 PLBD2 LHCGR RORA DEFB1 NR5A2 NANOS3 COL8A1 ACAP1 HLA-DPB1 GOLIM4 MRAS C17orf75 SYNC BEND5 NRP2 PPARGC1B CACUL1 LRRC3 PRRG2 MAL2 AZIN1 SLFN13 PML ABCG1 ITLN1 STC2 AP2B1 ISLR2 FRAT1 LDLR LIN7A TFIP11 CCDC34 SLC17A7 BTN3A1 MATK SEZ6L2 KIF5C GNL3L C2CD2 TUBB1 HLA-DQB1 PI3 RTN3 HLA-DOA FMO1 FDX1 PDGFRL CERT1 MACROD1 TAOK1 ID1 EGFL6 PMEPA1 LVRN TMEM178A DSN1 ZKSCAN1 SERPINB1 TNFRSF10A GBP5 KIAA0753 XAF1 PTGDS KRIT1 NEURL2 ABCA9 IL1B CCL3 EGR3 ZBTB16 BCL10 DMGDH APCDD1
Column: KADI_A_2442419_SM4184.xlsx-SAT-specific_DEGs-SAT

Genes (722): NID1 CSRNP1 ARSD KAZN ALDOC HDC HEATR3 MRPL43 STOM ZNF397 LMO3 H1-0 ARHGAP9 ZNF444 SCD FILIP1L DCN TSC22D4 FLT3LG MYL6B RNF150 ZNF577 BCL3 MYC QPCT FPR1 TSPAN7 OAT MSC CRK SCARB1 NADK2 TCF7L2 DHRS12 ADGRG1 AGRN MYADM CNKSR3 TCF7L1 NR2F1 LITAF GEM EZR CCZ1B LEO1 TMEM154 CTSZ TCTN3 HROB SIGLEC1 RYR1 CALD1 HYAL2 TRNP1 SDCBP NHSL3 HNRNPL PRODH AKAP19 SEPTIN6 PNKD MRGPRF S100A8 B4GALT5 HSPD1 THRSP SCP2 MMP9 HOXB8 VASN CSNK1D RFX1 ZC3H4 PCDHGB6 SERTAD3 ANXA2 ARAP2 TAMALIN IL1RN GALK2 POLN SLC22A3 SLTM FLCN PARVB MAPK11 EPHX1 JOSD2 S100A9 NXPE3 PROK2 SIGLEC11 NSD1 RGS2 FFAR2 SYN2 PACS1 NKG7 TAMM41 CNTFR C1R STK17B GZMH ARRDC4 ABCC3 JUND NAALADL1 SF3A2 C1QTNF1 RRP12 C1orf56 CFH PPP2CB SNAP23 CD36 GTPBP8 LRP5 SLC38A11 IL6 FCN3 EBF2 ECRG4 PRAG1 YWHAE RASSF2 IL27RA LILRB3 GSTM1 FAR2 SP2 SLC19A1 STRN4 IFIH1 RAB5C SAMD3 ADAM17 CYSLTR1 RTL8C MRPL2 RNF187 GNG12 STX11 CELF1 IDUA ECI1 SRM APBB1IP GPR4 CFAP119 COL6A1 CASP10 CPT1A TNFAIP8 ALG8 CCN2 SELL GGCX GRINA TVP23B ZFHX3 GPR183 EPOR NAALAD2 EGLN1 APOBEC3H PRR4 GLYR1 UBE2G1 KCTD13 ASAH2B RBMS1 CALR POMC SLC7A6OS PTMS TTYH3 BCL9L MYL9 C19orf25 BICRA OPHN1 CMIP CXCR4 HSPA1B LEP TENM1 GSTT2 CEBPD SLFN5 ACOT9 CLCNKA SPI1 CNPY3 DNM1 CD37 RP2 CD82 RTL6 PON3 EPHA6 RAPGEF3 MXRA8 ERF ART4 WDR1 ARL4A RERG AAK1 FAM178B MT1E RAP1GDS1 PLPP1 SLA SBNO2 PNMA2 HCFC1R1 TRAPPC9 CCDC80 TSPO LILRB5 IFT38 RDH13 EAF1 CCNC EOMES NCF1 SLC16A3 TSPAN14 RAC2 CCDC71 SOD3 ST6GALNAC3 GIPC1 CBX5 MNT RGS16 MAPK9 COL8A2 FAM171A1 DDX21 RGS17 TLNRD1 STEEP1 PNPLA2 PTMA AHDC1 FZD8 TPM4 IFI27L1 S1PR1 SLC35E1 ITGAX MYLK CXCR2 FGL2 ELOVL6 SLC39A11 TRIM47 EEA1 THRA LZTS1 ITIH5 TRIP10 L3HYPDH NTN4 UBA3 RNF19B ADD3 VCAM1 RHOB OSBPL7 RCE1 DSTN SYT17 AP1S1 MME ABCD1 CRLF3 ARRB2 PAPPA MAFF TOP2A DPAGT1 PRMT2IP LBR SLC25A20 TGFA TEKT3 ORMDL1 CAMK2N1 RAVER2 PPDPF TCF21 CYP4B1 RRBP1 SCN4A MXD1 LIMS2 FOXRED2 LRFN4 POLR2A SNCG WDR4 STXBP2 SNCA MESP1 LGALS9 SP100 TINAGL1 GPSM3 WBP2 HSPA1A BASP1 GNG5 FKBP14 CYB5R2 SMARCB1 RPL21 SHKBP1 RASGRP2 PRKDC CDKN2C ARHGDIA QKI SPP1 HSPB6 ADAMTS1 NT5C3A STK40 ASPH PHKG1 CRACDL TAF15 PRG2 DNASE1L1 ROBO1 GNA12 F2R KLF4 FAM50B PFN2 NECTIN2 CCR1 LILRA5 CTNNB1 NKD2 HM13 ATN1 ZNF598 ZNF696 HAPLN3 PLD6 PRUNE2 FAM110A AKIRIN1 DNAJB14 IER5 SLU7 STC1 APBB2 CCZ1 HSPG2 SORL1 ZNF540 PLAC8 LSG1 C5AR1 HDLBP GPHRB MAX ZNF366 SCN4B WAS MAPK7 RBPJ LTBP4 IFNA14 APOLD1 TIMP2 MSR1 MAPK8IP3 NDRG2 MAP2K1 PER3 BNC1 APP CYTL1 AMFR PLTP ADAMTS2 TUBB2A PTPRE TADA1 F13A1 TAF1L RARA TUBA1C ZP3 LGI4 ESPNL ANKRD36B GDI1 PIR CXCL14 AHNAK2 SDE2 ABCA2 CSAD DGKQ YWHAB LENG8 MNDA ANGPTL8 IGFBP2 EIF4G2 ZFAND6 CD1D MGRN1 FBN2 UNC93B1 ABHD5 ARPC1B TGM2 PILRA TMEM54 EXOC4 ACADVL PLSCR1 TOMM40L ALDH1B1 RRS1 SP110 FASTK PKD1L2 SCARA3 CD248 FKBP1A PLVAP KIF25 RNF24 PKN3 PLK4 TCF3 CITED4 NAP1L5 AP2A1 GOLPH3L PRELP PRDM11 CACNA2D3 MAP4 USP53 SURF6 PLPPR2 TXNDC15 DYRK1B DIXDC1 RAB27B HOXA4 NIBAN2 RO60 RPS6KA3 GSTZ1 CDKN1A STXBP1 EPN1 AMD1 SAC3D1 ASL CDC42 RASIP1 LSP1 TRIM23 VHL APEX2 KLF10 SH2D3C SHLD2 SCN2A BCAR1 JPT1 PLA1A COMMD8 PKN1 PDE2A GNA11 IER5L ITGAM P2RY12 LTBR DNAJC24 NNAT LCMT2 USP11 ACRBP KIAA0319L DDX47 GRB2 H2AC6 EPB42 NTN1 LDOC1 ZNF219 CBX4 ASGR2 DCANP1 RIPOR2 PDLIM5 ADGRG2 IRX3 KLF2 KHDRBS3 ACTN4 PJVK TSPAN13 CORO2A C1S VSIG10 ARRDC2 YJU2 SERPING1 CTSW CCT7 FSTL3 PRPF38B UBQLN1 BTN3A2 PYGO2 SMTN PTTG1 LYZ CNGA1 MICALL1 ZEB1 ECE1 ZFP36L2 SLCO2A1 PLEC GZMB ABHD12 UBE2K ETNK1 FEZ1 CPZ OGFOD1 ARID4B UGP2 SSBP3 NFE2 CD163 TRIM35 TRAPPC2L IPO7 CRIM1 ATP5MC3 ENTPD3 FAM199X PHLDA1 TM7SF2 CYP2E1 ACTRT1 C11orf96 OLFM1 PHLPP1 PLCXD3 FCGR2B UBQLNL GAR1 FAM20C CLIC4 THOC3 CNOT3 COL5A3 COX11 RIT1 CD320 CHRDL1 FAM222B FAM86B1 RBPMS MVB12B CHURC1 PMP22 RGS19 AVEN TNRC6A TMEM259 ENDOV THNSL2 MEST EFHD1 CD151 ADAMTSL2 SPCS3 FGR NOL10 SLC11A1 ZNF423 NR2F2 MKX STX5 MED25 OSCP1 HIPK2 CCDC69 FRAT2 TCEA1 CTDSP1 SH3BP1 CIDEB SAMD12 SLC25A24 HNRNPH1 ELN PKM DYNLT3 TF NMNAT2 CDC20 BTBD1 WRNIP1 RNASE2 CCDC86 UBAP2L SOX18 TDP1 PRMT2 MIDN NOL3 IPO4 SOX17 TSC22D1 DUSP6 PIM1 HBEGF POMZP3 FIGNL2 KLHL28 DPP7 H2BC21 SLC35F2 ZNF70 BAIAP2L1 R3HDM4 NUSAP1 CUX1 NEXN METRN ZYX SPATA7 PSAT1 PLAUR FHL2 C19orf44 EP300 RAVER1 MED16 CDC42EP5 BDP1 DLGAP4 RSRC1 IL18RAP LYPLA1 FAM110D HS3ST1 ERP29 CYP26B1 CD69 CNOT4 TSNAX NOS3 NPDC1 TAGLN BCL2L1 TPM3 DMWD PTPN12 TRIM21 MOAP1 SPATS2L FST FBXO46 GPIHBP1 TRADD HK3 SEMA4G NFIX APOD TNC ZNF580 CD74 NPAS2 ATP1B3 WTAP G3BP1 PLD3 UBALD1 PPIL1 MIDEAS CD9 FRMD3 P3H4 TBC1D23 ABCA10 ZFPM1 SEPTIN5 PSME3 CRIP2 SHC1 ALOX5AP CD68 TYMP NCOR2 TNFAIP6 DUSP1 GJD3 TSPAN12 HPGD PPP2R1B C17orf58 BACE2 CEACAM1
Column: KADI_A_2442419_SM4184.xlsx-VAT-specific_DEGs-VAT

Paper: PMC11702943
